Paper: PMC10556384
Gene lists read by software from the paper's tables and supplementary files (Rummagene). Names were converted to human gene symbols, whatever the organism studied; row order is not kept.

Column: CN-21-2362_SD1.pdf-2-Gene_Symbol
Genes (33): ACTR3C, AKAP12, BTNL3, BTNL8, CENPF, CHAT, DBX1, DHX40, DUSP1, DUSP22, EN1, GRIK2, GSDMD, GSTT1, HLA-DOA, INTU, ISOC2, KMT2C, L3MBTL1, LINGO3, MCCC1, NAPRT, NKX6-2, OLIG3, PRRT1, SFMBT1, SLC5A5, SPAG1, SPAG17, TCERG1L, TLX3, WDR88, ZNF875

Column: CN-21-2362_SD1.pdf-3-Gene_Symbol
Genes (35): ACTR3C, ACY3, AKAP12, ALKBH3, ASTE1, B4GALNT4, BBS10, CALHM2, CASZ1, CCDC169, CCDC71L, CIMIP2C, CNTNAP1, CRACR2A, CYP51A1, DEPDC1, ELOA2, EXOC2, FDFT1, FRA10AC1, GFI1, HOXA3, HUS1B, LDHC, MPIG6B, NFYA, PEG3, RPH3AL, TRMT10C, TUBA1C, URAD, VSX1, ZFP57, ZNF681, ZNF732

Column: CN-21-2362_SD1.pdf-4-Gene_Symbol
Genes (32): B4GALNT4, CASZ1, CD163, COLEC11, DIP2C, DUSP22, ELOA2, FZD1, GOPC, HOXA4, HOXA7, IFITM3, IGFALS, ISOC2, KATNB1, LMCD1, LRRC61, NEDD4L, PNPO, POLR3K, S100A6, SLC60A1, TCF19, TRIM39-RPP21, TRIM4, TRIM61, TSTD1, ZNF304, ZNF382, ZNF529, ZNF552, ZNF562

Column: CN-21-2362_SD1.pdf-5-Gene_Symbol
Genes (38): ACTR3C, AGPAT1, ALKBH3, BOLL, CABYR, CALCA, CAMLG, CAT, CCDC127, CCDC169, COX18, CPEB1, CR1L, CYP46A1, DNAH12, DUSP19, EDNRB, EFCAB10, EHHADH, EIPR1, EXOC3L4, FAM193B, FBXL16, FDFT1, FKBP11, FOSB, GSDMD, HGSNAT, ISOC2, KATNAL2, KATNB1, KIF6, KPNA5, LDAH, LDHC, RPH3AL, STPG4, ZDHHC14

Column: CN-21-2362_SD1.pdf-6-Gene_Symbol
Genes (32): LRRC61, LRTM2, MAST1, MAST4, MEDAG, MEST, MTERF1, NEFM, NKX1-1, NKX2-6, NMU, NPY, OR4D9, PACS2, PDE4A, PHYHIP, PLSCR1, PON3, RAET1L, RGS7, S100A6, SDHA, SHANK2, TEX14, TREX1, TRIM39-RPP21, TRIM4, TRIM6, TRIM61, TTLL10, TYW2, VENTX

Column: CN-21-2362_SD1.pdf-7-Gene_Symbol
Genes (35): ACY3, ADAMTS4, BOLL, CMYA5, CNTNAP1, COL18A1, COL4A1, DIP2C, DNAH17, DUSP22, DVL3, ELOA2, EXOC2, FOXF2, GCNT2, GFI1, GMDS, GPHA2, GPR37L1, HAGH, HS3ST3B1, HUS1B, IGFALS, KATNAL2, KCNAB3, KCNQ1, KLHDC7A, LDHC, SACK1A, ZNF33B, ZNF511, ZNF561, ZNF562, ZNF681, ZSCAN31

Column: CN-21-2362_SD1.pdf-8-Gene_Symbol
Genes (33): ACP2, ACTR3C, AGBL3, AGPAT1, AIF1, AKAP12, LRAT, LTA, MAD1L1, MBP, MCF2L, MSH4, NCR2, NFYA, NOC2L, NUP210L, PNLDC1, PRRT1, RAD51C, RPH3AL, SAMD11, SNU13, STPG4, TCIRG1, TENT4A, TEX14, TMEM163, TRAPPC12, UBE2U, UPP1, WDR97, WFIKKN2, ZDHHC14

Column: CN-21-2362_SD1.pdf-9-Gene_Symbol
Genes (41): ALKBH3, ARHGAP22, ASTE1, BCAN, BMP4, C11orf87, C2CD4B, CACNA2D4, CALCB, CALHM2, CCDC169, CCDC181, CCDC71L, CCK, CCNG1, CCT5, CD8B2, CDK1, CENPF, CFAP73, CHLSN, CHMP4C, CIMIP2C, CMTM2, CNR2, COMT, COPG1, CPEB1, CRACR2A, CREB3L3, CRYZ, CTHRC1, CTSF, CWH43, DDX56, DDX60, DENND3, DGKG, DHFR2, DIP2B, DIRAS3

Column: CN-21-2362_SD1.pdf-10-Gene_Symbol
Genes (40): DMRT3, DNMT3A, DUOXA1, DUOXA2, ECHDC1, EFCAB10, EIPR1, ELF1, ERCC8, ERGIC1, ETFB, FAM193B, FAR2, FDFT1, FKBP11, FKBP2, GANC, GAS2L2, GJB6, GPR180, GTF2IRD1, GTPBP3, H2BC17, H2BC3, H3C3, HELZ2, HMOX1, HPDL, HPS3, HSD17B14, IRAK4, ISOC2, KATNB1, KBTBD11, KCNAB2, KCNJ10, KIF6, KLHL17, KRT222, LCLAT1

Column: CN-21-2362_SD1.pdf-12-Gene_Symbol
Genes (40): MPDZ, MPHOSPH6, MPIG6B, MRPL35, MXRA8, NDUFAF2, NEK11, NKX1-1, NME3, NOC2L, NOX5, NPY, NR1H3, NUDT12, OR4D9, OXGR1, PACS2, PCTP, PDE4A, PDZD7, PHYHIP, PLD6, PLEKHA4, PLEKHN1, PNPO, PON3, PRICKLE1, PRR15, PTPRN2, PUS7L, PXMP4, RAB26, RAB3GAP2, RASSF6, RBM43, REC8, RHPN1, RIPK4, RNF39, RNF5

Column: CN-21-2362_SD1.pdf-13-Gene_Symbol
Genes (39): MTCL3, RPL13, RPL22L1, RWDD2B, SAMD11, SCART1, SELENOP, SHANK2, SLC12A9, SLC25A38, SLC27A6, SLC45A4, SLFN12L, SORBS2, SORD, SPAG1, SPAG17, SPAG8, SPATS1, SPON2, STAC, TACR3, TCIRG1, THSD7A, TNFAIP8, TNFRSF9, TNIP2, TREX1, TRIM39-RPP21, TRIM4, TRIM6, TRIM61, TTLL13, TUBGCP5, TXNRD2, TYW2, TYW3, UBE2T, VMO1

Column: CN-21-2362_SD1.pdf-14-Gene_Symbol
Genes (36): AGPAT1, ALKBH3, ARHGAP22, ATP11A, CCDC185, DUSP22, INPP5A, PAX8, RPL10L, SCAND3, SFMBT1, TGFBI, VSTM5, VWA7, WNK4, WNT6, YOD1, ZBED3, ZFHX3, ZFP42, ZMAT2, ZNF177, ZNF184, ZNF273, ZNF33B, ZNF382, ZNF529, ZNF559-ZNF177, ZNF561, ZNF563, ZNF57, ZNF681, ZNF703, ZNF772, ZNF814, ZSWIM2

Column: CN-21-2362_SD1.pdf-15-Gene_Symbol
Genes (36): C5orf63, CCDC169, CNPY3-GNMT, CRYBG1, ELOVL1, FAR2, FDFT1, FRG1, GRIK2, GSC, GTPBP3, HJURP, HOXA4, HSPA1B, ISOC2, KBTBD11, LIN7C, LINGO3, LY6G5C, MSX1, OXGR1, PLD6, PRDM13, PRR15, PXMP4, RIN1, RNF39, RSPO4, SHANK2, SLC29A1, SMARCD3, SOCS1, SORD, SPART, TMEM33, TREX1

Column: CN-21-2362_SD1.pdf-16-Gene_Symbol
Genes (32): AKAP12, BTNL8, DAW1, GSTT1, HLA-A, HLA-DQB1, ISOC2, MCCC1, NDUFB9, NKX2-6, NKX6-2, NR2F2, PRR15, RABL2A, SFMBT1, SPAG1, TATDN1, TRIM4, TRIM6, TRIM61, TUBGCP5, TYW2, UNC45A, VMO1, WNK4, WNT1, ZNF300, ZNF418, ZNF562, ZNF660, ZNF681, ZNF784

Column: CN-21-2362_SD1.pdf-17-Gene_Symbol
Genes (37): ACTR3C, AGPAT1, AIF1, AKAP12, BOLL, BTNL8, CALCA, CALCB, CCDC169, CCK, CHMP4C, EIPR1, ELOA2, EXOC2, FAM193B, FAR2, FBXL16, HUS1B, KATNAL2, KATNB1, KCNAB3, LCLAT1, LDHC, MBP, MTCL3, NKX1-1, NPY, PRDM13, PXMP4, RASSF6, RNF5, SCART1, TCF19, TMEM163, TRIM4, WDR88, ZNF784

Column: CN-21-2362_SD1.pdf-18-Gene_Symbol
Genes (28): AKAP12, ALLC, APOBEC1, B4GALNT4, BTNL3, CALHM1, CCDC169, CFAP46, CPEB1, ELOA2, ERGIC1, GLI2, GOLGA8B, HAGH, HLA-E, HLA-F, HOXA9, KMT2C, MARCO, MCCC1, NPY, PEG3, S100A5, SNRNP25, TRIM40, USF1, ZIM2, ZNF141

Column: CN-21-2362_SD1.pdf-19-Gene_Symbol
Genes (33): CADPS2, CALHM1, CDKN3, CKLF-CMTM1, CLDND2, DUOXA2, EML1, FAM53A, FH, GTF2I, HAGH, HLA-E, KEAP1, MAF1, NDUFAF2, NDUFS2, NR1H3, NSUN3, OSBP, PLEKHG4B, RNF5, RPUSD1, RRAGC, S100A5, SAMD11, SLC45A4, ST6GAL2, TEX14, TRAPPC1, TRIM40, TRIM6-TRIM34, TYW3, ZNF696

Column: CN-21-2362_SD1.pdf-20-Gene_Symbol
Genes (34): ABHD16A, ADIPOR2, CCNA1, CYP2E1, DHX37, EVX2, FAM53A, FRG2, HARS2, HDDC3, HINT2, HLA-E, KEAP1, KLHL17, MRPS34, MYMX, OR2B2, OR6S1, OSBP, PARK7, PDPK1, PRDM15, PUS7L, RAD17, RNF39, RNF5, RPN1, SAMD11, SH3BP2, TMEM106B, TNP2, TRAF3IP3, TRIM6-TRIM34, ZNF559-ZNF177

Column: CN-21-2362_SD1.pdf-21-Gene_Symbol
Genes (10): BTNL3, CFAP46, CMTM1, CYP2E1, FAM53A, NUFIP1, PDPK1, TRAPPC1, ZIM2, ZNF660-ZNF197
